Paper: PMC5347344
Source: Rummagene, which extracts columns of genes from supplementary tables. Genes are given as human symbols even where the study used another organism, and not in the table's order.

Column: mBio.00133-17.nxml--Protein
Caption: As shown in **Table 1**  Enrichment of histone methyltransferase complexes in shRNA screeningaRankPRC2EEDEZH2EZH1RBBP4RBBP7SUZ12AEBP2JARID 2AvgPRC1BMI1CBX2CBX4CBX8HSPA1APHC1PHC2PHC3RING1RNF2SCMH1SMARCA5YY1SUV39H1-HP1 complexCBX5MBD1SUV39H1CtBP complexKDM1BCTBP1CTBP2EHMT1EHMT2HDAC1HDAC2RCOR1ZEB1
Genes (33): AEBP2, BMI1, CBX2, CBX4, CBX5, CBX8, CTBP1, CTBP2, EED, EHMT1, EHMT2, EZH1, EZH2, HDAC1, HDAC2, HSPA1A, KDM1B, MBD1, PHC1, PHC2, PHC3, PRC1, RBBP4, RBBP7, RCOR1, RING1, RNF2, SCMH1, SMARCA5, SUV39H1, SUZ12, YY1, ZEB1
